Paper: PMC5550424 (part 3 of 14)
Gene lists read by software from the paper's tables and supplementary files (Rummagene). Names were converted to human gene symbols, whatever the organism studied; row order is not kept.

Column: 41467_2017_212_MOESM4_ESM.xlsx-Hematlas-Genesets-TPX2
Caption: to compute the associations of each ncRNA with over 6000 gene sets18 (Supplementary Data **3**)  Supplementary Data 3
Genes (90): ABCB4, ACADSB, ALDH1A1, B4GALT6, BTBD3, C5orf15, CA8, CALN1, CCDC50, CCL7, CCR9, CD22, CD34, CD48, CD83, CDCA7, CPA3, CPNE8, CTTN, CXCL12, CYP2E1, DDX17, DLGAP5, DNMT3B, DPP4, DUSP6, EVI2B, FAM124B, FBXO3, FGD2, GATA3, GMPR, GP1BB, GYPC, H3C10, HLF, HPGD, IFITM2, IMPA2, IRF8, ITM2A, KAT6A, KITLG, KLHL9, LAPTM4B, LRRC2, LRSAM1, LUM, MBOAT2, MED12L, MPZL2, MSRB3, NDUFAF1, NECTIN1, NIBAN3, NUDT1, OAS1, OLIG3, PHLPP2, PI3, PLCB4, PRKCA, RABGAP1, RAD51AP1, RETN, S100A10, SHTN1, SIGIRR, SLAMF6, SLC22A4, SLC6A9, SLITRK2, SNTB2, SOCS3, SPHK1, SPX, TACC2, TARBP1, TCAF1, TNFRSF9, TPM2, TRIM7, TSPOAP1, TUB, UCK2, UTP4, VAT1, VMO1, WEE1, ZBTB7B

Column: 41467_2017_212_MOESM4_ESM.xlsx-Hematlas-Genesets-PSMA2
Caption: to compute the associations of each ncRNA with over 6000 gene sets18 (Supplementary Data **3**)  Supplementary Data 3
Genes (93): ABCB10, ADCY9, ADGRL2, ARMCX1, BACE1, BEND4, CABLES1, CALHM6, CD14, CD44, CDKN1A, CDS1, CLMN, CLNS1A, CPA3, CPNE7, CSF1R, CTR9, CXCR1, CYP24A1, DNAJB6, DOCK4, DSP, DTL, EBF4, EPB41L3, ETS1, ETV7, FBN1, FKTN, FPR1, FUT4, FZD4, GAS7, GFM2, GJA4, HCAR2, HOPX, HSD11B1, HSPA6, IL5RA, IL6, KCTD1, KY, LILRA1, LXN, LY6S, MACROD1, MAL, MCM2, MPP1, MSRB3, MTF2, MTMR9, MYOF, NDUFS3, NID1, NT5C2, NUDT8, PAICS, PARD3B, PDE4B, PDE9A, POMC, PTGDR, PTX3, RAB27B, RDM1, ROR1, RRM2, S100A11, SESN3, SH2D1A, SNAPC1, SOCS2, SOWAHD, SOX13, SPATS2, ST6GAL1, SUCO, TAF4, TAL1, TBC1D4, TENT5A, TKTL1, TMEM107, TRIB2, TRMT11, TSHZ2, TSPAN17, TUBGCP2, TXK, ZNF83

Column: 41467_2017_212_MOESM4_ESM.xlsx-Hematlas-Genesets-KRT8
Caption: to compute the associations of each ncRNA with over 6000 gene sets18 (Supplementary Data **3**)  Supplementary Data 3
Genes (90): ALDH1L1, APBB2, ARHGEF12, ARPIN, ASNS, AZGP1, CACHD1, CACNA2D3, CASP1, CBLB, CD24, CD69, CD79B, CD9, CDK1, CH25H, CLIP3, CLPP, COL19A1, CYP11B1, DLGAP5, DNAJC22, DNAJC25, DNM3, DNMT3B, DST, EMP1, ETNK1, EXOG, FCGR2A, FILIP1L, FPR2, FZD1, GATA3, GIMAP7, GRIN2C, HBB, HOXA5, HOXA7, HPSE, ICA1, IL6ST, INPP4B, ITGA4, ITM2A, ITPRIPL2, LIMS1, LRIG1, MAPKAPK3, MCU, MLLT3, MMP2, MYBPC2, MYL4, MYL5, NDUFAB1, NELL2, NLGN2, NR3C1, NRP1, PALM2AKAP2, PARP9, PDCD10, PDE4DIP, PEX12, PLA2G7, PRKCA, PTPN4, PTPRE, RCSD1, RHOF, RMND5B, RNF157, S100A10, SEL1L3, SGCG, SGK1, SH2D1B, SH2D2A, SHISA6, SLC16A4, SLC25A25, SOX2, SP9, STAT4, SYNGR1, TACC2, TSPAN13, TTC3, UBXN11

Column: 41467_2017_212_MOESM4_ESM.xlsx-Hematlas-Genesets-SNRPF
Caption: to compute the associations of each ncRNA with over 6000 gene sets18 (Supplementary Data **3**)  Supplementary Data 3
Genes (92): ABLIM1, ADAM19, ADGRG6, APBB2, ATL2, ATP9A, BLNK, BMI1, BST1, C1orf162, CACNA2D1, CACNA2D2, CAMK2D, CDH11, CLCNKB, CLEC1B, CNIH4, CTSB, CTSG, CYLD, CYP24A1, CYP4F12, DGCR8, DIP2A, DNMT3A, DSC1, ECHDC1, EFHC2, FABP7, FGA, FLNB, FNIP2, FOXO1, GCA, GDF6, GPCPD1, GTSE1, HACD4, HES3, HK3, HMGA2, HOXB2, HPS1, IGF2R, IL18R1, INTU, ITGBL1, LAT, LIMS2, MAP4, MINPP1, MRC2, MS4A7, MT1B, MYLK, NBPF8, NCAPD2, NEDD9, NKG7, NRG1, P2RY10, PAOX, PCDHGA11, PGD, PLEKHD1, PTPRJ, RAF1, RALB, S100A4, SEL1L3, SETBP1, SGCE, SIPA1L1, SLC22A23, SLC25A13, SLC28A3, SLC2A5, SLC43A2, SP6, SPINK4, SPRY2, SUPT3H, TBC1D4, TBC1D9, TMEM119, TMEM17, TRIM47, UNC93B1, UROD, YES1, YME1L1, ZNRF1

Column: 41467_2017_212_MOESM4_ESM.xlsx-Hematlas-Genesets-MGST1
Caption: to compute the associations of each ncRNA with over 6000 gene sets18 (Supplementary Data **3**)  Supplementary Data 3
Genes (93): ACRBP, ACSM3, ADAM17, ADAP1, ADD1, ADGRL4, AFF2, ALAS2, ATP6V0B, ATP8B4, B4GALNT1, BACE2, BIRC5, BSG, BTN3A2, CAMK4, CAPG, CCDC50, CD244, CDH13, CDK2AP1, CEBPA, CEBPD, CNOT4, CYGB, CYP26B1, DOCK7, DRAP1, DUSP18, EID2B, ELANE, ELAVL3, EPPK1, ETS1, FCGR2B, FLT3, FN1, FRAT2, FRMD4B, GDA, GIMAP4, GSTM5, HOXB3, HPGD, INHBA, KIR2DL1, KLF8, KRT13, LCE3C, LDLRAP1, LGALS1, LHX8, LRIG1, MGLL, MRPL33, NEO1, NIPAL2, NPR3, OTP, P2RX1, PADI2, PDZK1IP1, PHTF1, PHYHIPL, PPP1R1B, PRB1, PRF1, PYROXD2, RAB20, S100P, SCNN1A, SCP2, SECISBP2L, SEL1L3, SELP, SEMA4A, SERPINF1, SOBP, SOCS2, SOX8, SRGN, SULF2, TC2N, TIMM8A, TMEM14C, TNFRSF11A, TNFRSF13B, TNFRSF25, TNFSF10, TPM1, UBE2C, VSTM1, VWA8

Column: 41467_2017_212_MOESM4_ESM.xlsx-Hematlas-Genesets-ZNF257
Caption: to compute the associations of each ncRNA with over 6000 gene sets18 (Supplementary Data **3**)  Supplementary Data 3
Genes (84): ADAM28, AFAP1L1, APOE, ARVCF, ARX, BCL2A1, CAMTA1, CCNA1, CD200, CD36, CD93, CDC25C, CDCA8, CDH2, CDKN1A, CLDN15, CLEC5A, COG4, CST4, CX3CR1, CYTL1, DAAM1, DAPL1, DCUN1D4, DDIT4, DENND2A, DENR, DES, DNTT, DPP8, DPY19L1, DVL2, EMP1, EPB41, FBLN7, FNTB, GALNS, GGA2, GJA5, GLB1L, GP1BA, GRM8, HTR1F, ICA1, ITGA6, KIF2C, LCN2, MAP3K5, NEFL, NFAT5, NOSIP, NPNT, NRG4, OPN3, PBLD, PCDH17, PDLIM1, PRDM1, RANBP1, RECQL4, RGS9, RIPPLY3, RNF213, RPN2, RRM2B, SAMD3, SCN3A, SEC14L1, SLC16A1, SMTNL1, SPEG, STAP1, SUPT3H, TBC1D13, THBS1, TMEM87A, TNFRSF10D, TREML1, TRO, TRPM4, USP10, VASH1, YME1L1, ZBTB10

Column: 41467_2017_212_MOESM4_ESM.xlsx-Hematlas-Genesets-TK1
Caption: to compute the associations of each ncRNA with over 6000 gene sets18 (Supplementary Data **3**)  Supplementary Data 3
Genes (92): ARHGAP10, ARHGAP18, ARHGAP25, ASF1A, ATP2A2, BMAL1, CALD1, CAP2, CCL4, CCL4L1, CD40, CD69, CDCA3, CDH22, CLDN5, COL27A1, COL5A1, COX5A, CSF3R, CTSS, CTSW, CYP2R1, CYYR1, DBNDD1, DLEU7, DLK2, DMKN, DNAJC13, DPP4, DUSP1, EBNA1BP2, EGFL7, EGLN3, ENPP1, ENPP4, ERO1B, FAM178B, FXYD6, GAS2, HDGFL3, HES1, HNRNPA1L2, IFNA4, IGDCC4, IGSF6, INPP4B, ITIH5, ITK, KIF1B, LDLRAP1, LY6H, MAP7, METTL4, MPZL2, MRPS12, MXRA7, MYH10, NALF2, NCKAP5, NEFM, NEUROD2, NPTX2, NR4A2, PDGFD, PHIP, PLAUR, PLEK, PLXDC2, PPFIBP2, PRB2, PROS1, REM2, RGS13, RHOF, RNPS1, RRM2, SLC27A3, SLC7A6, SLIT2, SMOX, SRGN, ST8SIA4, SYCP3, SYNM, TBL1XR1, THBS1, TNFSF8, TSPAN33, UBXN10, USP9X, VLDLR, ZNF683

Column: 41467_2017_212_MOESM4_ESM.xlsx-Hematlas-Genesets-DNTTIP1
Caption: to compute the associations of each ncRNA with over 6000 gene sets18 (Supplementary Data **3**)  Supplementary Data 3
Genes (95): ADAM22, ADGRG6, AGPAT1, ALAS2, ANKRD28, ATP10A, BLVRB, BTBD3, BTK, C5AR1, CAPG, CCDC136, CCDC3, CCR3, CD33, CDH4, CHPF2, CHST7, CKAP4, CNGB1, COX8A, CPXM1, DUSP6, EGR3, EIF4ENIF1, ELL2, FABP5, FBXL3, FCER1A, FCGR2B, FHIT, FLT3, FN3K, GDF1, GIMAP1, GSR, HBD, HSF2, IL2RG, IL6ST, INSIG1, IRF4, ISL1, ITGA6, ITK, ITSN1, JAKMIP2, KCNAB1, KLF4, KRT19, LPCAT3, MAPK9, MROH7, MYO1D, NCOA3, NRIP1, PAQR9, PBX4, PFKP, PGAP1, PIP4K2B, PLAAT4, PLCB4, PODN, PPM1G, PRKCH, PRPF40A, PRUNE1, PXDN, RASAL1, RBBP6, RBM7, RFXANK, RPL22, SCCPDH, SCN4B, SEC24A, SLC30A10, SLC39A3, SLC44A1, SLC46A2, SLIT3, SMARCD3, SPOCK1, SRD5A2, SRGN, STYK1, TCEA3, TEX35, TMEFF1, TRANK1, TRAT1, TSPY3, TYROBP, ZCCHC3

Column: 41467_2017_212_MOESM4_ESM.xlsx-Hematlas-Genesets-CYP26A1
Caption: to compute the associations of each ncRNA with over 6000 gene sets18 (Supplementary Data **3**)  Supplementary Data 3
Genes (96): APP, ARHGEF3, AVIL, AVPI1, BFSP1, C1QTNF4, CAV1, CCND2, CD38, CDH2, CDH8, CKAP4, CLEC10A, CPNE8, CRAT, CRIP3, CUEDC1, DCLK1, DENND2B, DOCK1, DYDC1, EIF3A, ELOVL4, EMILIN2, ENPP4, ERN1, EXOC3L4, FAM135A, FANCG, FHDC1, FKBP9, GAS6, GJB2, GLT8D1, GTSE1, HBD, HEMGN, HES4, HIVEP3, IGSF10, IL1RN, IL33R, INPP4B, INSRR, IRF6, ITGAX, ITM2B, ITSN2, JCHAIN, JDP2, KCNE5, KIAA0040, KRT1, LY96, MAP7, MEF2C, MEIS1, MFSD12, NAALADL1, NCF1, NET1, NFIA, NFIX, NHERF2, P4HB, PKIG, PLCB4, PLEK2, PLXND1, PTGDR, PTPRC, PYGL, RAPH1, RASSF5, RBPMS, RCL1, RGCC, RTP2, SCMH1, SCN3A, SECISBP2L, SEPSECS, SLAMF7, SRSF8, SYNM, TAL1, TBL1X, TCF3, TMEM178A, TMEM38B, TTLL12, UNC45B, UTP18, WASF1, XAGE2, XYLT1

Column: 41467_2017_212_MOESM4_ESM.xlsx-Hematlas-Genesets-MTHFD2
Caption: to compute the associations of each ncRNA with over 6000 gene sets18 (Supplementary Data **3**)  Supplementary Data 3
Genes (92): ABCG4, ADAM23, AMMECR1, APBA2, ARHGAP24, ARK2N, ATP1A4, BACH2, BCAT1, BCL11B, BCL2A1, CALD1, CALR, CASP7, CCDC150, CDCA7, CDK5R2, CEMIP, CLDN11, CLDN18, CLIC5, COL13A1, COL2A1, COL4A4, CRIPTO, CSDE1, CYP4F11, DLC1, EFCC1, ELMO1, EMB, EPB42, EPCAM, ESCO1, ETFA, FCGR1A, FLI1, GASK1B, GDF3, GIMAP7, GINS1, GJA1, GP1BA, GPRC5C, GSTA4, GSTM5, HDC, HHAT, INPP4B, ITGA7, JUN, KBTBD7, KIR3DL1, LIG4, LILRA2, LTA4H, MACF1, MACROH2A2, MLLT3, MYBBP1A, MYCT1, NT5C1A, OIP5, OR52N4, OR5J2, PDE3B, PDZD8, PLAAT4, PLCB4, PLCXD2, PML, PMP22, PPARG, PRF1, RAB38, RNF213, RUNDC3A, SHC1, SLC2A5, SLC5A10, SLC7A8, SMARCA1, TBC1D8B, TCF12, TMEM181, TMT1B, TSKU, TSPOAP1, VCAN, VPREB1, WAPL, ZYX

Column: 41467_2017_212_MOESM4_ESM.xlsx-Hematlas-Genesets-FABP5
Caption: to compute the associations of each ncRNA with over 6000 gene sets18 (Supplementary Data **3**)  Supplementary Data 3
Genes (83): ANGPT1, ANGPT2, ARHGAP22, BEX3, BLVRB, CBX2, CDH1, CDKN1C, CEBPB, CITED1, CLSPN, CLU, CNN3, CSNK2A1, CYRIA, DACH1, DEFA1, DPPA4, DTX4, EIF4EBP1, EML6, ERG, ESF1, FCRL1, FRMPD3, FZD6, GCH1, GGA2, GNG12, GPR68, HK3, HLA-DQA1, JAK3, KBTBD11, KBTBD8, KCNH2, KDM1A, KPNA6, LBH, MAGED2, MAP4K3, MAPKAPK3, MEX3D, MMP13, MYO1E, NLRP3, OPTN, OTUB2, P2RX7, PDGFB, PDGFD, PGAP6, PGBD5, PLCH1, PROCA1, PTPN2, PYHIN1, RASIP1, RB1, RECK, RGCC, RGS8, S100A13, SAMD4A, SATB1, SEL1L3, SERPINE2, SLC40A1, SLC6A4, SOD2, SPICE1, SRGAP3, SRP19, ST8SIA2, TBX21, TFAP2C, TNC, TP53I11, TRABD2A, TRAF3IP2, TSPAN33, UNC93B1, ZNF558

Column: 41467_2017_212_MOESM4_ESM.xlsx-Hematlas-Genesets-SEPHS1
Caption: to compute the associations of each ncRNA with over 6000 gene sets18 (Supplementary Data **3**)  Supplementary Data 3
Genes (84): AGO2, ALDH1A1, ALX3, AREG, ARHGAP1, ARHGAP21, ATP4A, ATP9A, B3GNT5, BAALC, BEX3, BLVRA, CCNJL, CD177, CD40, CDH22, CDKN2C, CHD7, CLEC4D, CNKSR3, CSGALNACT2, CSTF1, CYBB, CYP7B1, DENND5B, DIS3L, DOCK9, DOK3, DPYSL2, ETNK1, FBXW4, FGF13, GAL3ST4, GBGT1, GIMAP7, GLIPR1, HAT1, HIF3A, HOXC5, HP, ICA1, ICAM4, ICOSLG, IFI35, INPP4B, KEL, KLF5, LPCAT1, LPXN, LRRK2, MECOM, MMRN1, MROH9, MXRA7, NEIL1, NEK9, NEURL1, OVOL2, P2RY14, PBK, PCDHGC4, QPRT, RAB31, RHAG, RNASE2, RNASE4, RUMY2, RUNX3, SENP8, SHISA2, SLC18A2, SLC1A4, SLC25A20, SLC6A11, SLFN13, SMIM24, SULT1A1, TCF7, TLR4, TPD52, TRIM10, TUBB2A, XYLB, ZNF521

Column: 41467_2017_212_MOESM4_ESM.xlsx-Hematlas-Genesets-IMPDH2
Caption: to compute the associations of each ncRNA with over 6000 gene sets18 (Supplementary Data **3**)  Supplementary Data 3
Genes (87): ADCY8, AIFM1, ALAS1, ANXA3, APP, BBX, BCL11A, BTLA, CARD16, CD14, CD163, CD164, CDC42EP5, CDX2, CEP164, CHMP4C, CLCN4, CLEC5A, CTSL, DACH2, DARS1, DDR1, DHH, DNAJC6, DPH6, DPP7, ENO1, EXOC1, FRMD4B, GCH1, GPC3, GZMB, HBE1, HEXB, HOXD3, HSPA5, HSPG2, LAT2, LCN2, MEF2C, MGST2, MRPS15, NCALD, NDFIP2, NEK2, NPC2, NPRL3, NUPR1, OPTN, P2RY10, PDE4DIP, PDK4, PELI1, PLAAT3, PMEPA1, PON3, PPME1, RAB8B, RBBP9, RBPMS, RBPMS2, RPL41, SDCBP, SEMA4A, SERINC2, SERPINB6, SLC43A1, SLC47A1, SPNS3, SULF2, SYNE1, TCF4, TEKT3, TMEM244, TNFSF13, TP53I3, TRIB3, TROAP, TSPYL5, UBE2C, UCP2, USP8, VSTM1, WNT3A, ZBTB11, ZIC3, ZNF83

Column: 41467_2017_212_MOESM4_ESM.xlsx-Hematlas-Genesets-RPL7
Caption: to compute the associations of each ncRNA with over 6000 gene sets18 (Supplementary Data **3**)  Supplementary Data 3
Genes (90): ACSL6, ADCY7, ALB, ARL6IP5, BCL3, C1QL4, CD226, CDH1, CDKN1C, CEBPA, CFAP96, CHN2, CKB, CLEC6A, CRLF1, CRYBG3, CTTN, CXXC5, DBR1, DIXDC1, EGR2, ERMP1, EZH1, FEZ1, FGF3, FSTL1, GNA13, GPATCH4, GRN, H3C3, H3C8, HABP4, HOMER3, IFIT3, IGSF6, ITGB6, KALRN, KCNIP4, KCNQ1, KLF4, KLHL41, KLRB1, LIMS3, LIN28A, LTB, LY6E, MAP7D2, MPP7, MRTFA, MS4A6A, MSRB3, NME8, NPRL2, NRIP1, OAS2, PDE2A, PDE3B, PELI2, PEPD, PIK3C2B, PLPP1, PROK2, PSMC3, RGCC, RLN1, RRM1, S100A9, SDHA, SETBP1, SLC25A36, SLC36A1, SLC38A3, SMARCD3, SPIB, SPINT1, SPRED1, SRPK3, STYK1, TBX3, TCF7, TIMP1, TMPRSS3, TMX4, TRIM25, TRPS1, TSPAN33, UTP20, VPS41, ZNF114, ZNF415

Column: 41467_2017_212_MOESM4_ESM.xlsx-Hematlas-Genesets-SMS
Caption: to compute the associations of each ncRNA with over 6000 gene sets18 (Supplementary Data **3**)  Supplementary Data 3
Genes (93): ACSL6, AIRE, AK2, ALDH3B1, ANO6, ANXA4, ARHGEF7, ATP6V1G3, BAMBI, BCR, BTBD3, BTK, CAPSL, CCL3, CCN2, CCNB2, CCND2, CENPA, CHI3L1, CHRDL1, CHRM4, CLEC4E, COL4A2, COX5B, CPNE8, CX3CR1, DBT, DNM3, DPY19L2, ENSA, ETS2, EVX1, FAM114A2, FEZ1, FYN, GATA1, GATA3, GIMAP1, GLRX, GULP1, H3C11, HESX1, HK2, HRH2, ICOSLG, IER3, IL1B, IL6ST, JMY, KLF11, KSR1, LGALSL, LHX6, LOXL1, LPAR1, LRG1, LRIG1, LTK, MAN1C1, MGAT5, NDFIP1, NMNAT3, OAS1, OTUD1, PPP1R2C, PRSS23, PTPRE, PYGL, RAB23, RFTN1, RTKN, RTN1, S100B, SLC30A4, SLCO4C1, SORL1, STAP1, SV2A, SYTL3, TCEAL4, TMCC2, TNFAIP1, TNFAIP8, TNFRSF17, TNFRSF25, TRIM37, TSPAN5, TSPO2, TUBG1, UCK2, WDFY2, XRCC5, ZNF500

Column: 41467_2017_212_MOESM4_ESM.xlsx-Hematlas-Genesets-SEMA6A
Caption: to compute the associations of each ncRNA with over 6000 gene sets18 (Supplementary Data **3**)  Supplementary Data 3
Genes (89): ADAM19, ARMCX1, BCL2A1, BEX3, BHLHE40, BMF, BRINP3, CASK, CASP1, CD3D, CD9, CHN2, CHST2, CIMAP1B, CSHL1, DDB1, DENND6A, DHRS4, DMKN, DNTT, EBF1, EMC6, ENDOD1, FOSB, GABARAPL1, GPAM, GPX8, GRIA2, GSDMA, HMGA2, HOXB3, HOXC8, ID4, IFITM1, IFNG, IL36G, IL7, IRF8, ITGA6, ITM2A, ITM2C, KLHDC8A, LCK, LILRA2, LIMS1, LTA4H, LY6D, MAGEE1, MRPL4, MX2, MZB1, NLN, NRIP1, P2RX1, PAQR9, PBRM1, PDE1A, PDE3B, PEG10, PIGH, PRDX2, PRR5, RGS10, RGS18, RNPEP, RYR3, SAR1B, SFN, SH2B2, SLC25A36, SLC30A3, SLC40A1, SNAPC3, SOCS2, SORL1, SRI, SRPK2, STMN3, TANC1, TIPE2, TOP2A, TRAF1, TRIM36, TSC22D2, TXNDC16, UPP1, UTP18, VMO1, ZNF347

Column: 41467_2017_212_MOESM4_ESM.xlsx-Hematlas-Genesets-TUBB
Caption: to compute the associations of each ncRNA with over 6000 gene sets18 (Supplementary Data **3**)  Supplementary Data 3
Genes (91): ADD2, ADHFE1, ANXA2, ANXA3, ASGR1, AURKA, B3GNT5, BDKRB1, BGN, BIN1, CAPN3, CCR9, CD37, CD9, CEACAM1, CHRNA3, CHST8, CIITA, COLGALT2, CPB1, CTSB, CYBA, DDX17, DDX39A, DEDD, DKK1, DKK3, DNAJC22, EBF4, ERF, ERG, FAM185A, FBN2, FBXO30, GALNT12, GLIS2, GP5, GRB10, HES4, HIPK2, HORMAD2, IL1R2, IL21R, JAG2, KRTAP4-12, LEPROTL1, LONP2, LRP12, LTF, LY9, MAN1C1, MFSD1, MIER2, MNMIP1, MPP7, NAMPT, NAP1L3, NDST2, NET1, NKX2-3, NKX2-5, NUDT4, OASL, PILRA, PPP3CC, PTCH1, RAB11FIP3, RANBP17, RAP1A, RDX, SCPEP1, SGCE, SH3BP5, SLAMF6, SLC26A9, SLC49A4, SPI1, ST3GAL6, STAMBPL1, STXBP6, TENM4, TMC5, TNFSF4, TRAM1L1, TRIAP1, TRIB3, UBAC1, UGCG, WDR55, ZFP36L1, ZNF22

Column: 41467_2017_212_MOESM4_ESM.xlsx-Hematlas-Genesets-MTHFD1
Caption: to compute the associations of each ncRNA with over 6000 gene sets18 (Supplementary Data **3**)  Supplementary Data 3
Genes (91): AGO2, AMIGO1, APOE, AQP10, ARHGEF12, BAIAP3, BCL11B, BCL3, BLVRB, BMP6, BNIP3L, BST2, C4orf46, CABLES1, CCNA1, CD302, CHRNA5, CIMAP2, CITED1, CLEC12B, CLEC7A, CTDSPL, CYP1B1, CYTL1, CYYR1, DDX31, DOCK7, DYNC1I1, EPB41, ERICH1, FAM76A, FCRL5, FGF20, FGG, FHIT, GJA1, GK, GPR155, GPR34, GRTP1, H2AZ2, HCFC2, HLA-DQB1, HOXA5, HOXB13, IL1RN, JCHAIN, JMJD7-PLA2G4B, KIR3DL2, KLHDC4, LARGE1, LGALS7, LPP, LY75, MAP3K19, MGMT, MTMR11, NIPAL2, OLFM1, PCDH9, PCSK5, PF4V1, PIP5K1B, PKP1, PLP1, PLPP5, PXDN, RAMP1, RASAL2, RASSF4, RBM7, RBMX, RHBDF1, RPAP2, RPS6KA6, SASH1, SCD, SIX5, SLC16A1, SMPD4, TCEAL9, TEX2, TIPE1, TM4SF1, TRAF3IP2, TRIM14, TSPAN33, TTC19, U2AF1, VSX2, ZFP42

Column: 41467_2017_212_MOESM4_ESM.xlsx-Hematlas-Genesets-GDF3
Caption: to compute the associations of each ncRNA with over 6000 gene sets18 (Supplementary Data **3**)  Supplementary Data 3
Genes (86): ACSL4, AIF1, AKR1A1, APOBEC3G, AQP3, BMF, BMP1, BNIPL, CALD1, CCDC50, CHAD, CHD7, CLDN17, CLSTN1, COL5A1, COX8A, CYB561D2, CYSTM1, DDX5, DUSP6, ELOVL6, ENPP4, EPHX1, FASTKD5, FBXO11, FUT8, GIMAP5, GSTT1, HAP1, HASPIN, HCST, HNRNPA1, HOXC4, IFNLR1, IL7R, JADE3, KIRREL1, LEPROTL1, LILRA2, LRRN3, MAFB, MAFK, MCEMP1, MET, MPZL3, NRG4, NRXN2, NTRK3, OPCML, PAFAH1B1, PDGFD, PKP2, PRRC2C, PSMA1, RAB27B, RBM25, ROS1, RUMY2, SCARB1, SCN3A, SEC24B, SELL, SEMA6B, SLC17A9, SLC25A32, SLC25A39, SLC7A8, SNCA, SOCS2, SPTB, TFDP2, TIE1, TLE1, TMEM119, TNFAIP1, TRH, TSC22D3, TSSK3, UBE2H, USH1G, VAMP5, WFS1, YES1, YPEL1, ZBTB16, ZIC2

Column: 41467_2017_212_MOESM4_ESM.xlsx-Hematlas-Genesets-FAM83D
Caption: to compute the associations of each ncRNA with over 6000 gene sets18 (Supplementary Data **3**)  Supplementary Data 3
Genes (87): APLNR, ASB1, BARX2, BMPR2, CCL4, CCNE1, CD14, CD8B, CDCA5, CLMN, CNIH3, CNN3, COL4A1, DDX54, DHRS3, DYRK1A, E2F8, EDN3, EHD3, ETFB, FBXO42, FCGR2B, FOXJ1, GPR6, GRK3, HEG1, HLF, HOXC8, IGHMBP2, IL15, IL17RA, IRF7, ITGA6, ITGAM, ITGB5, KIF4A, KYAT3, LCK, LCT, LILRA5, LILRB2, LILRB4, LMNA, LST1, MAFF, MAPK13, MCTP1, MREG, NDUFB7, NKG7, NUSAP1, OAS1, OCLN, OR1L6, PAPSS2, PAX1, PCSK5, PDE10A, PDZD2, PHF2, PKD2, POLE, PPM1L, PYY, RGL3, RGS17, RPL29, RTCA, SATL1, SEC14L5, SEMA4C, SLC10A4, SLC14A1, SNTB2, SNX9, SPEG, STK32B, TCEAL9, TEX35, TFG, TLE1, TMEM38B, TTLL6, WT1, YPEL1, ZFX, ZIC5

Column: 41467_2017_212_MOESM4_ESM.xlsx-Hematlas-Genesets-SLC16A1
Caption: to compute the associations of each ncRNA with over 6000 gene sets18 (Supplementary Data **3**)  Supplementary Data 3
Genes (86): ANKRD18A, ARHGAP26, ARHGAP5, ATP13A3, BEX1, BTLA, CACNB3, CCDC18, CCN4, CELF5, CMIP, CNR1, COL4A2, COL4A6, CRABP1, CXCR3, DCAF12L1, DERL2, DMXL2, DPM3, EMP1, ERG, FABP5, FIGNL1, FLT3, FOS, GIMAP8, GLG1, GLRX5, GPX1, GXYLT1, H2AJ, HMX3, HOXC9, HTR7, IGFBP4, ITGAM, KANK3, KCNN4, KCTD15, KIF14, LIMS1, LRFN5, LRRN3, LTK, MATK, MEIS1, MGLL, MINDY1, MSR1, MYH4, MYRF, NCKAP1L, NEK4, NPL, NRP1, OCLN, OPTN, PDE4DIP, PDZD2, PHF5A, PILRA, PNOC, PRRG4, PRSS1, RHOBTB1, SDC2, SEC14L2, SIPA1L1, SLC26A4, SLC4A8, SMARCA1, SPIN2A, STAM, STXBP6, TAL1, TMEM145, TPST1, TRPC6, TTC39C, UGP2, VCAM1, VPREB1, VSIG4, WNT10A, ZFHX4

Column: 41467_2017_212_MOESM4_ESM.xlsx-Hematlas-Genesets-SFRP2
Caption: to compute the associations of each ncRNA with over 6000 gene sets18 (Supplementary Data **3**)  Supplementary Data 3
Genes (86): ABI3, AGFG2, ALOX15B, ANGPT1, ATOX1, ATP7A, BEX2, C4orf50, CAV2, CD200, CD36, CD8B, CDK7, CDT1, CFP, CHRDL1, CNKSR2, CNTFR, COLEC12, CST7, CTCF, CTSL, CXCL1, CXCL8, DHX9, DLGAP5, DNAJC22, EFNA3, EFR3A, EWSR1, FCER1A, FCGRT, FOSL2, FUCA2, GABRB2, GNB4, GYS1, GZMH, HBQ1, HDC, HLA-DRB4, ID1, ITGAE, KDM5B, KLF5, KMT2A, LAMA5, MAP3K8, MBNL1, MLST8, MNDA, MTMR4, MTSS1, NCALD, NR3C1, P4HA1, PAQR7, PAX2, PCSK6, POLB, PPM1K, PRIM2, PUS1, RAC2, RAP1A, RHOBTB3, RIN2, RRAGD, RS1, RUNDC3A, S100Z, SCML1, SCUBE3, SERF1B, SKA2, SLC38A10, SLC9A7, STOX1, THOC5, TMEM71, TNFRSF4, TNPO1, TRIM6, TSPAN5, TSPAN7, XCL1

Column: 41467_2017_212_MOESM4_ESM.xlsx-Hematlas-Genesets-NBR2
Caption: to compute the associations of each ncRNA with over 6000 gene sets18 (Supplementary Data **3**)  Supplementary Data 3
Genes (84): ACAN, ACOT4, AKAP12, APOC1, ARMCX2, BARHL1, CCR7, CEBPB, CLCN3, CLGN, CNTNAP1, COBLL1, CSF2RB, DAAM1, DEPTOR, DICER1, DLGAP5, DLST, EDA, EFNB2, ESRRG, F9, FAABTP, FAH, FAM107B, FAM169A, FES, FHL1, FOXP4, FRAT2, GALNT6, GFI1, GGA2, GPR171, GPR174, GSR, HLA-DQA1, HLF, IFIT3, IGLL1, IGSF21, INSL6, ITGA1, JAM2, LDB1, MAPK13, MAST4, MLF1, MLLT3, MMP9, MTERF3, MYH10, NAPSA, NHERF1, NOD2, NPTX2, OLIG1, OR12D2, P2RY14, PBX3, PCSK5, PIP4K2A, PLXDC2, PLXNC1, PPP2R2A, PRRT1, PRSS1, PTK7, PTPRK, PTPRO, QPCT, QRSL1, RUNDC3B, SAP18, SCTR, SERPINE2, SESN3, SFRP5, SLC5A9, SPG21, SRSF3, TSC22D1, VCX3A, ZNF503

Column: 41467_2017_212_MOESM4_ESM.xlsx-Hematlas-Genesets-SET
Caption: to compute the associations of each ncRNA with over 6000 gene sets18 (Supplementary Data **3**)  Supplementary Data 3
Genes (88): AGFG2, AKAP12, ALDH2, ALKAL1, ANKRD28, ARG1, ASGR2, AURKA, BMPR2, C9orf72, CASP8, CAVIN2, CD177, CHIT1, COL12A1, COL4A1, CORO2B, CPNE5, CTSC, CXCL9, CYP7B1, DNAJB4, DNM1L, ERG, ESPN, ETS1, FCER1A, FDPS, FLT1, FRMD4B, GCH1, GPR18, GPR183, GPR85, GRTP1, HACE1, IGF2BP3, IGSF6, IRX5, JAM3, KDM5B, KIT, KMO, LBP, MAFA, MMP23B, MOGAT2, MREG, MYOM2, NEK9, NIBAN3, NPAS4, OSR1, P2RY6, PCBD1, PCK1, PDZK1IP1, PGGHG, PLIN2, POFUT3, PPP1R3A, PTPRK, RAB3C, RGS1, RGS10, RHOU, RUMY2, SCRT1, SEC14L3, SFRP1, SH2B2, SLAMF1, SLAMF6, SLC16A14, SLC19A1, SLC35D1, SNN, SPAG1, TCAF1, TNK2, TXK, UNG, VCF1, VWDE, WNT7A, ZDHHC18, ZNF621, ZNF75D

Column: 41467_2017_212_MOESM4_ESM.xlsx-Hematlas-Genesets-RPL24
Caption: to compute the associations of each ncRNA with over 6000 gene sets18 (Supplementary Data **3**)  Supplementary Data 3
Genes (82): ABAT, ACY1, ADAM22, ADPGK, AICDA, ARID1B, BHLHA15, CA1, CD101, CD38, CD8A, CFD, CHCHD3, CHN2, CMA1, COL19A1, CPE, DLG4, DNAJC8, DNAL4, FAM181B, FOXD4L1, FOXO1, FSTL1, GALNT6, GANAB, GFI1B, GFOD1, GJD2, GRIA3, HBA2, ICE2, IFI30, IFT57, IGFALS, IKBKE, IL18, IL37, KDM4B, LCN2, LRRC14B, LSP1, MAFF, MATK, MICAL2, MPL, MSI2, MSRB3, MXD1, MYO1E, NALF2, NUDCD2, NUF2, OGT, PAG1, PDE4DIP, PIGK, PILRA, PITX1, PKIB, PLCB1, PRSS1, PRSS23, ROBO1, SAMD4A, SCN4B, SH3BP2, SMG7, SNX25, SOWAHC, SPRED2, SPSB4, THBD, TIFAB, TNFRSF1B, TNFRSF25, TPBG, TRPC6, UHRF2, WDR86, WSCD2, ZNF660

Column: 41467_2017_212_MOESM4_ESM.xlsx-Hematlas-Genesets-PODXL
Caption: to compute the associations of each ncRNA with over 6000 gene sets18 (Supplementary Data **3**)  Supplementary Data 3
Genes (77): AAK1, ACKR1, ANGEL2, ANKRD28, ARHGAP24, BANF1, BCL11A, BFSP2, BMI1, CAVIN1, CBX8, CD24, CD37, CDS1, CLCN2, COL27A1, CRABP1, DDR1, DOCK9, DPH3, EMB, FAS, FBP1, FCGR2B, GAB2, GNB5, GSPT2, HBB, HDGFL2, HERC2, HERC6, HFE, HMGA2, HSDL2, IGFBP3, INSIG1, KANK2, KCNJ2, LGALS3, LTBP3, MATN3, MELK, MICB, MOXD1, MYH1, MYO5C, MYOG, NADK, NBEA, NOAZFP, OR2AT4, OSBP, PCCB, PDCD1, PDGFD, PGGHG, PHF19, PLK1, PPP1R15B, PTGS2, RGS10, SBF2, SETD9, SLC29A3, SMOX, SOD2, TAMALIN, TBC1D31, TCF7L2, TFAP2B, TGFB1I1, TGM5, TIFAB, TMX3, TUBA8, TUBB1, ZNF683

Column: 41467_2017_212_MOESM4_ESM.xlsx-Hematlas-Genesets-LDHB
Caption: to compute the associations of each ncRNA with over 6000 gene sets18 (Supplementary Data **3**)  Supplementary Data 3
Genes (82): ADA, ALOX5, ANGPT1, APOC2, APP, APPBP2, ARMCX2, BCL2L11, BLVRB, C9orf43, CD300LB, CENPM, CLMN, COL2A1, CREB5, CSH1, DENND3, DKK2, DPF3, DTL, ECM1, ELP1, EREG, ETS1, F13A1, FAM13C, FBXL2, FBXO44, FGL2, FGR, FKBP9, FMN1, GNL3, GUCA1A, GUCY1A1, HAPLN1, HDGFL3, HSD17B2, HTRA3, IGLL1, IQGAP1, JAG1, KAT6A, LAMP2, LGALS9, LILRB3, LRP8, LRRN3, LST1, MED11, MNX1, MS4A7, MT1F, NCAM1, NKX3-1, NLRP8, NRP1, PDLIM2, PKD2, PLCB4, PLCXD1, PLEKHH1, PLXDC1, PON2, PRDM4, RAPGEF5, RNASE2, RRAS2, RSAD2, SAMD4A, SGPP1, SLC71A1, SOCS3, STEAP4, TBXAS1, TGM2, TNFRSF25, TNNI2, TOX3, TRIM47, UBA7, ZNF821

Column: 41467_2017_212_MOESM4_ESM.xlsx-Hematlas-Genesets-DSG2
Caption: to compute the associations of each ncRNA with over 6000 gene sets18 (Supplementary Data **3**)  Supplementary Data 3
Genes (76): AAK1, ACTN1, ADGRE1, ADRA1D, AP1S2, ARHGAP11A, BRI3BP, CABLES1, CBR3, CDC14B, CDCA4, CDRT4, CENPI, CHD7, CLDN14, COL4A1, COQ8A, CYSLTR1, DAPP1, DEXI, DUS4L, EBNA1BP2, ELOVL6, EMILIN2, ENO2, FLT3, FSCN1, GPR183, GRK4, HECW2, HEXB, HNMT, HOXA10, HSD17B11, IFITM2, IL6, ITGAM, JAML, KLF12, KLK8, KMO, LIN28A, LY96, MBOAT7, MMP8, NAGLU, NCF1, NDUFB7, OLIG1, PABPC1L2A, PACSIN1, PBX1, PHKA2, POMC, PRDM1, PTGIR, RABGAP1L, RAD17, RCC1, RCN1, RNF144A, RORA, SALL3, SELL, SERPINB6, SLC16A10, SMARCA1, SORBS1, TK2, TNIK, TRIM31, TSPAN32, USP27X, VASH1, VASH2, VPREB1

Column: 41467_2017_212_MOESM4_ESM.xlsx-Hematlas-Genesets-CRABP2
Caption: to compute the associations of each ncRNA with over 6000 gene sets18 (Supplementary Data **3**)  Supplementary Data 3
Genes (79): ABCD2, ARL4A, AURKB, BACE2, CABP1, CCNA2, CEBPD, CEP78, CES5A, CLEC4A, COL4A2, COTL1, CSRNP3, DNMT1, DST, EEF1A1, FBXO7, FES, FOXA1, GAS2L3, GUSB, HDGFL3, HIPK1, HSPA6, IDH3A, IGFBP7, IGLL1, IL6R, IRAG2, ITGAX, LIMA1, LPCAT2, MCM5, MED20, MPDZ, MT1F, MTSS1, NDN, NEDD4, NICN1, NINJ1, NPR3, NRG1, ODR4, OGT, ONECUT1, PADI6, PBXIP1, PDE4D, PELI1, PHF11, PLA2G4A, PLCG1, POGLUT2, PPIC, PRM3, PTPRK, PXK, RAMP2, RASGRP1, RBMS1, REL, RGS2, RPS15A, RUNX2, SELL, SLC10A4, SPIRE1, SPRY2, SS18, ST7, ST8SIA2, STAP1, SYTL4, TESK1, TNFRSF25, TNFSF12, TNIK, ZMYND12

Column: 41467_2017_212_MOESM4_ESM.xlsx-Hematlas-Genesets-CRABP1
Caption: to compute the associations of each ncRNA with over 6000 gene sets18 (Supplementary Data **3**)  Supplementary Data 3
Genes (80): ALB, ANK3, ANXA2, ARPIN-AP3S2, ATXN1, BAALC, BACH2, C1orf115, C8orf33, CACNB2, CARD18, CAVIN1, CCND3, CD28, CD40, CD68, CHRD, CKS1B, COLEC12, CRISPLD1, CTNND2, CYP39A1, DGKA, DKC1, DRC8, DYNLT5, EEF1B2, EEIG1, FGFR2, FHL2, FOXC1, GAL3ST4, HDAC9, HOPX, ID2, IL32, IL7, ITPR2, JUN, KLHL2, KRT18, KRT4, LGALS3BP, LRG1, LRP3, MAF, NADK, NINJ1, OGT, PDE3A, PDGFD, PIAS2, PLOD3, POU4F1, PPA1, PTGS1, RNF138, RTBDN, RUFY1, SATB1, SH2D1B, SIRPA, SLC2A6, SLC36A1, STARD13, TAC1, TFRC, TGIF2, TJP1, TNIK, TRIP13, TRPA1, TTC14, TTPA, VMO1, WDFY4, XPO7, ZMAT3, ZNF296, ZNF83

Column: 41467_2017_212_MOESM4_ESM.xlsx-Hematlas-Genesets-BRIX1
Caption: to compute the associations of each ncRNA with over 6000 gene sets18 (Supplementary Data **3**)  Supplementary Data 3
Genes (81): ABCG4, ADCY9, ADD2, ANO6, APOC2, ARHGAP22, ARHGAP31, ASF1B, BIRC3, BSPRY, CADM1, CCNA2, CD180, CD300C, CDC14B, CDCA7, CDON, CEBPD, COL8A2, COMP, CTTNBP2NL, CUX1, CYBB, DENND3, DPF1, EEF2, ELAPOR1, EPOR, ERMAP, F10, FAM169A, FCRL1, FOXO3, GAD1, GHRHR, GNA13, GPR12, GSN, HMGN1, HOPX, HOXA3, IRS1, ISG20, KLRC3, KRTCAP2, LTB4R, LUZP4, MFAP2, MOSPD1, MTURN, NEURL1B, NLRP1, NR4A1, OAS1, OPTN, OVOL1, P2RY10, PAM, PDE4D, PKIG, PLAUR, PPFIBP1, PRB4, PXDC1, RAB30, RASGRP1, RASSF8, RHCE, RHOA, RPS29, RSRC1, RTN2, SLC30A2, SLC6A13, SPAG7, SUCLG2, THBD, TRAF3IP2, UBE2C, UTS2, ZNF774

Column: 41467_2017_212_MOESM4_ESM.xlsx-Hematlas-Genesets-ACTC1
Caption: to compute the associations of each ncRNA with over 6000 gene sets18 (Supplementary Data **3**)  Supplementary Data 3
Genes (89): ASPH, AZGP1, B4GALT6, BCL2L1, C1QB, CADM2, CAPN2, CAVIN2, CCDC38, CLEC7A, COMMD7, CORIN, CRISPLD1, CTSH, CXCL1, DCBLD2, DDT, DIDO1, DMRTA1, DNAJB1, DYNLT5, EDF1, EIF2S2, EMP1, ERMP1, FAM241B, FCGR3A, FECH, FHL1, FNDC3B, FOXB1, FRMPD4, FSCN1, FXYD3, GAL3ST4, GOLGA1, H4C9, HDAC9, HMGN3, HSPB8, IL12A, ITGAX, LDHB, LMNB1, LONRF1, LST1, LTAP1, LTF, MAB21L2, MEIS1, MELTF, MGST1, MICAL2, MT1HL1, MYL4, NELL2, NIBAN1, NKD2, NPR2, NUCB2, NUDT11, OLFM4, PCNX1, PDZD2, PIK3AP1, PLA2G7, PLOD1, PRDM16, PRR5L, PRSS2, PYY, RCC2, RELN, SCMH1, SHTN1, SIAH2, SINHCAF, SLC16A9, SLC35D3, SLC37A2, STK17A, TBC1D1, TLE5, TNNT2, TPM4, TRIP10, TRMT11, VIRMA, ZNF226

Column: 41467_2017_212_MOESM4_ESM.xlsx-Hematlas-Genesets-NPM1
Caption: to compute the associations of each ncRNA with over 6000 gene sets18 (Supplementary Data **3**)  Supplementary Data 3
Genes (82): APOC2, ARFGEF1, C9orf72, CACNA1B, CADM4, CASP1, CDC14B, CDKL5, CHD3, CIMAP1B, CLIP1, CPEB2, CRACD, CRIM1, CRTAC1, CTSL, CXCR4, DDAH1, DERL3, DHRS7, DNAL4, DTHD1, DUSP6, EDIL3, EIF3A, ELAPOR1, EPS8, ERLIN1, ESR2, FBLN1, FCRL5, FRMPD1, FTCD, GCH1, GLRX5, GOLGA8G, GPATCH8, GRM7, HEMGN, HLA-DRA, HOXA5, ICA1, IL1RN, IRF5, ISCU, ITK, JAM2, KBTBD6, KLF1, LRTM1, MID1, MS4A1, MTUS1, NDRG4, NELL2, NKAIN2, NONO, OPTN, PDE10A, PDGFC, PGLYRP2, PLAGL1, PLPP4, PLXND1, PRICKLE1, PRRG3, PTGER3, RETN, RNF182, S100A6, SORL1, SOX17, SPARC, SPINK2, SYTL4, TBCD, TEX30, TNFRSF13B, TOR3A, TRAF5, UNC93B1, VLDLR

Column: 41467_2017_212_MOESM4_ESM.xlsx-Hematlas-Genesets-CCNB1
Caption: to compute the associations of each ncRNA with over 6000 gene sets18 (Supplementary Data **3**)  Supplementary Data 3
Genes (83): ABCC5, ANXA2R, ARMCX1, ASCL2, ATP9A, C2CD2, C3orf80, CACNA2D2, CALCRL, CASP1, CDC20, CDC34, CDK2AP2, CDKN3, CDSN, CFAP20, COPZ2, CPD, CPNE7, CRISPLD1, CUL7, CYP1B1, DBN1, DNAJB1, DSC3, EDN3, EIF3B, EXOSC1, FUBP3, GAB1, GABRD, GLRX5, GNLY, GOLT1A, GRAMD4, GUCY1A1, HGD, HNMT, HOXA9, HOXB2, IGF2BP3, IL21R, IL27RA, IL7R, ITGAL, JMJD4, KCNMB2, KLF4, KYNU, LAPTM4B, LCN10, LPIN1, LST1, MAPK13, MEIS1, MS4A6A, NPY1R, NR1I4, ORM1, PEX13, PGAP1, PLSCR4, PRAM1, PREX2, PRKAR2B, PTPRN2, RAB11FIP5, RAPH1, RND1, RYR3, SETBP1, SEZ6L, SOD2, STOM, TBC1D2, TCAF1, TCF7, TXNDC5, UBE2E3, VCL, XRCC4, YES1, ZBED3

Column: 41467_2017_212_MOESM4_ESM.xlsx-Hematlas-Genesets-Unnamed_91
Caption: to compute the associations of each ncRNA with over 6000 gene sets18 (Supplementary Data **3**)  Supplementary Data 3
Genes (79): ACADSB, ADAM8, AFF1, APLP1, ARHGAP5, ARMCX1, ATP5MC1, BAALC, BASP1, BRDT, CADM1, CARD10, CDKN1C, CHD3, CHST8, CLU, CRABP1, CSMD3, CYP24A1, DRAM1, E2F7, EHD3, EIF4A2, EPHB6, ERG, FGF3, FZD5, FZD6, GABARAPL1, GAL3ST3, GLRX3, GRB10, GRHL3, HES6, HSD11B1, ITM2C, ITPKB, KIR3DL1, LGALS1, LMNB1, LMTK1, LTA4H, LY86, MEIS1, MGAM, MTARC1, MYO1C, MZF1, NAALAD2, NF1, NR4A2, NUP214, P3H4, PPME1, PPP1R14A, PPP1R16B, PPP4R4, PRKG1, RAB27B, RHBDL3, RORA, RPS21, SEC14L1, SERPINE2, SIRPG, SLC12A7, SNX29, SOX2, SPECC1, SSBP2, ST3GAL6, STEAP1B, TNFRSF10D, TRPS1, TSPYL5, TWF1, UBE2N, UBP1, ZMAT5
